Paper: PMC8583968
Gene lists read by software from the paper's tables and supplementary files (Rummagene). Names were converted to human gene symbols, whatever the organism studied; row order is not kept.

Column: ijms-22-11538.nxml--Gene_Symbol
Caption: containing the KIM domain are classified as typical DUSPs or MAP kinase phosphatases (MKPs) (**Table 1**)  General information and main functions of MAP kinase phosphatases (MKP)DUSP1PAC1MKP2hVH3MKP3MKPXhVH5MKP4MKP5MKP7DUSP14MKP8
Genes (5): DUSP10 DUSP4 DUSP26 DUSP16 DUSP6
